Gene lists read by software from the paper's tables and supplementary files (Rummagene). Names were converted to human gene symbols, whatever the organism studied; row order is not kept.

Genes (10): CDH13, PRDM6, THSD4, COL6A3, SMG6, TBX20, ZNF827, PLCE1, ADAMTS8, SCAI
Column: 41588_2023_1420_MOESM3_ESM.xlsx-ST-5-Unnamed_15; 41588_2023_Article_1420.pdf-5-Gene_locus
Caption: two-phased GWAS. The initial MVP discovery analysis was composed of 8,626 individuals (7,050 European, **1**)  Supplementary Tables 3–25

Genes (14): PRDM6, ZNF827, PLCE1, TCF7L2, SCAI, ULK4, THSD4, COL6A3, CDH13, LRP1, ADAMTS8, TBX20, FBN1, SMG6
Column: 41588_2023_1420_MOESM3_ESM.xlsx-ST-7-Unnamed_13; 41588_2023_1420_MOESM3_ESM.xlsx-ST-9-Unnamed_10
Caption: two-phased GWAS. The initial MVP discovery analysis was composed of 8,626 individuals (7,050 European, **1**)  Supplementary Tables 3–25

Genes (113): GDF7, ZNF292, RYR2, SF3A3, HAS2, LOXL1, RERG, SVIL, PI15, PKN2, MED13L, MASP1, ABCC9, COL6A3, ZEB2, KCNE2, EDN1, WWP2, ABCC8, DCDC1, GNAO1, TBC1D16, ZBTB20, CDH13, OTUB2, PCSK7, CBFA2T3, NCAM1, LPAR1, ANGPT1, GATA2, LMCD1, SLC24A3, TNRC6B, CACNB2, PDLIM5, FER, FLNB, ENTPD1, PCSK1, DOT1L, COPRS, AFAP1, FIGN, LLPH, MAP2K4, ADAMTS8, PRDM6, GALNT4, MICA, HAND2, MBD5, NAV1, LRIG1, CD68, FGF5, ADTRP, MYH6, PLCE1, FBN1, THSD4, ASB2, NOC3L, CDKN1A, TBX20, SPSB1, ATAD5, FGD5, MSRA, KCNMB1, SPTBN4, ULK4, EDN2, ALDH2, JMJD1C, SMG6, STAT6, AIG1, ARID5B, JAG1, SLC25A37, NKX2-5, ANO1, ACTN4, FBXO32, HMCN1, ESR1, NFATC4, CRADD, FGF9, COL21A1, CTIF, USP15, OSR1, C12orf75, NT5E, FBXO46, FIP1L1, HYDIN, CCNE1, TRAPPC9, ADAMTS7, ARHGEF40, MAL2, FGGY, ELN, CCDC141, SEMA3D, VTI1A, DISP2, TWIST1, SLX4IP, PIEZO2
Column: 41588_2023_1420_MOESM3_ESM.xlsx-ST-10-Unnamed_7
Caption: two-phased GWAS. The initial MVP discovery analysis was composed of 8,626 individuals (7,050 European, **1**)  Supplementary Tables 3–25

Genes (14): SPSB1, ADAMTS8, TCF7L2, CDH13, THSD4, SCAI, LRP1, FBN1, ZNF827, ULK4, PLCE1, PRDM6, SMG6, TBX20
Column: 41588_2023_1420_MOESM3_ESM.xlsx-ST-11-Unnamed_2
Caption: two-phased GWAS. The initial MVP discovery analysis was composed of 8,626 individuals (7,050 European, **1**)  Supplementary Tables 3–25

Genes (6): PLCE1, ADAMTS8, THSD4, FBN1, CDH13, ULK4
Column: 41588_2023_1420_MOESM3_ESM.xlsx-ST-12-Unnamed_4
Caption: two-phased GWAS. The initial MVP discovery analysis was composed of 8,626 individuals (7,050 European, **1**)  Supplementary Tables 3–25

Genes (17): ELN, SCAI, SPSB1, PRDM6, COL6A3, TBX20, ZNF827, PLCE1, TCF7L2, CDH13, ULK4, THSD4, ADAMTS8, SMG6, LRP1, OSR1, FBN1
Column: 41588_2023_1420_MOESM3_ESM.xlsx-ST-16-Unnamed_4
Caption: two-phased GWAS. The initial MVP discovery analysis was composed of 8,626 individuals (7,050 European, **1**)  Supplementary Tables 3–25

Genes (12): TCF7L2, NOC3L, COL6A3, EBPL, LRP1, ZNF827, SRR, ULK4, ADAMTS8, FIGN, PRDM6, THSD4
Column: 41588_2023_1420_MOESM3_ESM.xlsx-ST-16-Unnamed_5
Caption: two-phased GWAS. The initial MVP discovery analysis was composed of 8,626 individuals (7,050 European, **1**)  Supplementary Tables 3–25

Genes (8): CDH13, ZNF827, RPA1, FIGN, TBL2, ULK4, NOC3L, PRDM6
Column: 41588_2023_1420_MOESM3_ESM.xlsx-ST-16-Unnamed_6
Caption: two-phased GWAS. The initial MVP discovery analysis was composed of 8,626 individuals (7,050 European, **1**)  Supplementary Tables 3–25

Genes (9): TCF7L2, COL6A3, LRP1, SCAI, THSD4, PRDM6, NOC3L, ADAMTS8, FIGN
Column: 41588_2023_1420_MOESM3_ESM.xlsx-ST-16-Unnamed_8
Caption: two-phased GWAS. The initial MVP discovery analysis was composed of 8,626 individuals (7,050 European, **1**)  Supplementary Tables 3–25

Genes (11): TCF7L2, SCAI, LRP1, ELN, THSD4, ADAMTS8, FBN1, PRDM6, COL6A3, CDH13, NOC3L
Column: 41588_2023_1420_MOESM3_ESM.xlsx-ST-16-Unnamed_9
Caption: two-phased GWAS. The initial MVP discovery analysis was composed of 8,626 individuals (7,050 European, **1**)  Supplementary Tables 3–25

Genes (10): PRDM6, TCF7L2, CDH13, NOC3L, THSD4, COL6A3, LRP1, SCAI, FIGN, ADAMTS8
Column: 41588_2023_1420_MOESM3_ESM.xlsx-ST-17-Unnamed_2
Caption: two-phased GWAS. The initial MVP discovery analysis was composed of 8,626 individuals (7,050 European, **1**)  Supplementary Tables 3–25

Genes (5): THSD4, COL6A3, LRP1, ADAMTS8, CDH13
Column: 41588_2023_1420_MOESM3_ESM.xlsx-ST-18-Unnamed_2; 41588_2023_1420_MOESM3_ESM.xlsx-ST-18-Unnamed_6
Caption: two-phased GWAS. The initial MVP discovery analysis was composed of 8,626 individuals (7,050 European, **1**)  Supplementary Tables 3–25

Paper: PMC10335930
